Paper: PMC3644480
Gene lists read by software from the paper's tables and supplementary files (Rummagene). Names were converted to human gene symbols, whatever the organism studied; row order is not kept.

Column: v1.xml-Table_1-Mouse_Kcnq1
Genes (7): KCNE1, KCNE2, KCNE3, KCNE4, KCNE5, KCNQ1, TBP
